Paper: PMC12504358
Gene lists read by software from the paper's tables and supplementary files (Rummagene). Names were converted to human gene symbols, whatever the organism studied; row order is not kept.

Column: fphar-16-1682550.nxml-TABLE_2-Core_protein
Genes (10): AKT1, BCL2, CASP3, HIF1A, IL6, JUN, MYC, STAT3, TNF, TP53
